Paper: PMC10601191
Gene lists read by software from the paper's tables and supplementary files (Rummagene). Names were converted to human gene symbols, whatever the organism studied; row order is not kept.

Column: 13045_2023_Article_1504.nxml--Factor
Caption: have been evaluated in the context of adoptive cell therapy are summarized in Table **1**  List of factors involved in T cell memory or dysfunction evaluated in the context of adoptive cell transferPositive regulators of stemness for overexpression strategy in CAR-T therapyBCL-6cJUNMurine CD19 CAR-T cellsTCF-1HER2-specific CAR-T cellsFOXO1BATFLEF-1BACH2SOX4RUNX3Positive regulators of dysfunction for downregulation strategy in CAR-T therapyDNMT3ASUV39H1NR4A1NR4AsTOX + TOX2TOXTAG-epitope-specific murine TCR-T cellsGP33-specific murine TCR-T cellsBLIMP-1 + NR4A3ARID1AOVA-specific murine CD8 + T cellsHPK1BTG1PD-1GP33-specific murine T cells
Genes (15): ARID1A BACH2 BATF BCL6 BTG1 DNMT3A FOXO1 JUN LEF1 MAP4K1 NR4A1 RUNX3 SOX4 SUV39H1 TOX
